Paper: PMC8068842
Source: Rummagene, which extracts columns of genes from supplementary tables. Genes are given as human symbols even where the study used another organism, and not in the table's order.

Column: ijms-22-03891.nxml--Gene
Caption: identification of the genetic, environmental and epigenetic factors underlying the physiopathology of FM [201,202] (**Table 1**)  Candidate genes in the pathogenesis of FM [202]5-HTTCOMTTAAR1Opioid receptor μ1 gene A118GRGS4CNR1GRIA4SLC64A4TRPV2MYT1LNRXN3CYP450BDNFNAT15HDAC4PRKCARTN1PRKG1SLC1A5SLC25A22GRM6
Genes (17): BDNF, CNR1, COMT, GRIA4, GRM6, HDAC4, MYT1L, NAA60, NRXN3, PRKCA, PRKG1, RGS4, RTN1, SLC1A5, SLC25A22, TAAR1, TRPV2
